Gene lists read by software from the paper's tables and supplementary files (Rummagene). Names were converted to human gene symbols, whatever the organism studied; row order is not kept.

Genes (43): CLDN4 REG3G CLDN15 HSD11B1 TLR2 GBP1 IGF1R IDO1 SLC7A8 HNMT TFF3 SLC5A1 CRHR1 FAXDC2 MUC2 SLC13A1 SLC15A1 CXCL2 OCLN SI CCK ALPI CXCL8 MUC13 SLC16A1 CCL20 CLDN1 IL1B SLC39A4 AOC1 HSPA1A ANPEP TLR4 IL10 IL6 PYY GPX2 SLC11A2 GCG IFNGR1 SLC30A1 IL17A IL22
Column: 41598_2021_Article_85460.nxml--Gene
Caption: intestinal health and functionality by using the Open-Array technology. Results are shown in Table **1**  Mean DCrt results obtained for the 51 genes that could be quantitatively determined, both during lactation and after weaning for CTR and ENR piglets. Details for the different genes can be found in Supplementary Table S4. (BF: Barrier function related genes/EH: Enzymes/Hormones related genes/IR: Immune system related genes/NT: Nutrient Transport related genes/ST: Stress related gene)ENRTFF3OCLNZO1CLDN1CLDN4CLDN15MUC2MUC13SIDAO1HNMTANPEPIDO1GCGCCKIGF1RPYYGPX2SOD2.mALPITLR2TLR4IL1BIL6IL10IL17AIL22IFN-γTNF-αTGF-β1CCL20CXCL2IFNGR1HSP27HSP70REG3GPPARGC1αFAXDC2GBP1IL8SLC5A1SLC16A1SLC7A8SLC15A1SLC13A1SLC11A2SLC30A1SLC39A4CRHR1NR3C1-GrαHSD11B1

Paper: PMC7969613
